Paper: PMC13638814
Gene lists read by software from the paper's tables and supplementary files (Rummagene). Names were converted to human gene symbols, whatever the organism studied; row order is not kept.

Column: v1.xml-Table_1-hg19
Genes (11): ATP11A, DLGAP1, DUSP19, GTPBP4, HPS4, LRRN4CL, MAGI1, NCOR2, NRG1, ROR1, RPL31

Column: 11357_2025_2067_MOESM2_ESM.xlsx-Supplementary_Table_5-Unnamed_5
Genes (174): ACTN3, ADAMTS2, ADGRD1, AFMID, AGAP1, AGAP2, AHR, ANKRD62, AP2A2, ARHGEF10L, ARHGEF17, ARHGEF7, ASAP2, ATL1, ATP11A, BCAS3, BCL11B, C1QL2, C1orf21, C2CD4B, CACNA1D, CACNB4, CADPS2, CALCR, CAMK2A, CAVIN3, CCDC13, CDC14A, CDH4, CELF5, CFAP91, CFAP92, CHD5, CNGB1, CRIM1, CRLF1, CSNK1G1, CX3CL1, DDAH1, DHX16, DIP2C, DLEU7, DLGAP1, DMTN, DNALI1, DPP6, DUSP19, DUSP4, EBF3, EBF4, EDAR, EFEMP1, EHBP1, EID2B, EML1, ENGASE, ESPN, EVX1, FAM167A, FBH1, FBXO41, GABRA1, GALK2, GAS1, GCNT2, GLDN, GLI3, GNAT3, GPR83, GTPBP4, GUCY1A2, HCN4, HIPK2, HPS4, IGDCC3, ITIH5, KCND2, KCNQ2, KCNS3, KHDC1, KIAA0513, KLHL17, LHX9, LRATD2, LRRC7, LRRN4CL, MAGI1, MAP1LC3A, MC4R, MCC, MGAT1, MKLN1, MOV10L1, MTCL3, NCOR2, NFE2L3, NGF, NKX1-2, NRG1, NTAN1, OCSTAMP, OR4M1, OXCT1, P3H2, PAMR1, PBX1, PCDHGA4, PCSK2, PIGG, PPFIBP2, PPT2, PRPF18, PRPSAP1, PRSS23, PRSS55, PSD2, RAB25, RBFOX3, RIMBP2, RIMS4, RNF39, RNF40, ROR1, RPL31, RPL38, SATB2, SAYSD1, SCARA5, SCNN1A, SH3RF3, SIM1, SLC12A7, SLC16A14, SLC39A11, SLC39A12, SLC6A3, SLC6A5, STEAP2, STXBP6, SUB1, SYBU, SYNCRIP, TAC3, TAFA5, TARBP1, TBCD, TCP11L1, TGOLN2, TIMD4, TMEM132C, TMEM94, TPBGL, TPTE, TRIM15, TRIM2, TSNARE1, TSPAN9, TTC3, TULP1, UBE2QL1, UBTF, UCN, USP44, VPS50, WNK4, WNT10A, WNT9A, XKR6, YPEL4, ZBTB20, ZCCHC24, ZDHHC22, ZMYND8, ZNF668

Column: 11357_2025_2067_MOESM2_ESM.xlsx-Supplementary_Table_6-Unnamed_5
Genes (160): ACTN3, ADAMTS2, AFAP1, AFMID, AHR, ANKRD62, AP2A2, ARHGEF17, ARHGEF7, ASAP2, ATL1, ATP11A, BCAS3, BCL11B, C1QL2, C1orf21, C2CD4B, CACNA1D, CACNB4, CADPS2, CAVIN3, CBLN2, CCDC13, CDC14A, CDH4, CELF5, CFAP91, CFAP92, CHD5, CRIM1, CRLF1, CSNK1G1, DDAH1, DHX16, DIP2C, DLGAP1, DMTN, DNALI1, DPP6, DUSP19, DUSP4, DUXA, EBF3, EBF4, EDAR, EFEMP1, EHBP1, EID2B, ENGASE, ESPN, EVX1, FAM167A, FBH1, FBXO41, FCGBP, FHIP1B, FOXG1, GABRA1, GALK2, GAS1, GCNT2, GGN, GLDN, GLI3, GNAT3, GPR83, GTPBP4, GUCY1A2, HCN4, HIPK2, HPS4, HSPB9, IGDCC3, ITIH5, KCND2, KCNQ2, KCNS3, KHDC1, KIAA0513, KRT19, LRATD2, LRRC7, LRRN4CL, MAGI1, MAP1LC3A, MC4R, MGAT1, MOV10L1, MTCL3, MYH10, NCOR2, NFE2L3, NGF, NKX1-2, NRG1, NTAN1, NUP210, OCSTAMP, OR4M1, OXCT1, P3H2, PAMR1, PBX1, PCDHGA4, PCSK2, PIGG, PPFIBP2, PPT2, PRPF18, PRPSAP1, PRSS23, PRSS55, PSD2, RAB25, RIMBP2, RIMS4, RNF39, RNF40, ROR1, RPL31, RPP14, SCARA5, SH3RF3, SIM1, SLC12A7, SLC39A11, SLC39A12, SLC6A3, STEAP2, STXBP6, SUB1, SYBU, SYCP2L, SYNCRIP, TAC3, TAFA5, TBCD, TCP11L1, TGOLN2, TIMD4, TMEM132C, TMEM266, TMEM94, TPBGL, TPTE, TRIM15, TRIM2, TSPAN9, UBE2QL1, UBTF, UCN, USP44, VPS50, WNK4, WNT10A, WNT9A, ZCCHC24, ZDHHC22, ZMYND8, ZNF668

Column: 11357_2025_2067_MOESM2_ESM.xlsx-Supplementary_Table_10-Unnamed_4
Genes (29): AFAP1, AQR, BBC3, CCBE1, CTNNA3, DACH1, FREM1, GDPD5, HMCN2, MAGI1, MIMS1, MSRA, MTHFD1L, NOL4, NUF2, PAM, PGCKA1, PRDM2, SEPTIN9, SRP72, STK3, SYNE1, TNFSF11, TPK1, UGT1A10, VAV2, VPS13B, XKR6, ZC3H4

Column: 11357_2025_2067_MOESM2_ESM.xlsx-Supplementary_Table_14-Unnamed_3
Genes (48): APOB, AQR, ARHGAP10, ATP8A2, CAPN3, CCDC93, CDH13, CMTM8, CNGA1, CTNNA3, FBXL7, FLNB, FLRT2, GABARAPL1, GAS7, GPC6, HDAC9, HHLA1, IL7R, KCNH6, LHFPL3, LRRN1, LRRTM4, MAGI1, MAML2, MEMO1, METTL9, MYOM1, NAV2, NOL4, OTOGL, PCDH15, PGS1, PRDM16, PTGR1, RYR2, SEC14L1, SEPTIN9, SGIP1, SKA1, STRADA, STRN3, SUCLA2, SV2C, TDRD3, TNFSF11, TPK1, WDR7

Column: 11357_2025_2067_MOESM2_ESM.xlsx-Supplementary_Table_15-Unnamed_4
Genes (100): APOB, AQR, ARL15, ARSL, B3GAT1, C13orf42, CAPN3, CCDC7, CCDC93, CDH13, CFAP299, CFAP74, CNGA1, CORO2A, CTNNA3, CUX2, DDR1, EBF4, FAM110C, FLNB, GABARAPL1, GAS7, GLCCI1, GPC6, HDAC9, HHLA1, HLA-G, IL7R, INO80, IQCM, KRT36, LNPEP, LRRC63, LRRN1, LRRTM4, LSAMP, MAK, MAML2, MAP7D1, MAPK11, MELTF, MINDY4, MRFAP1, MSRA, MTUS2, MYOM1, NAA30, NAV2, NLRP4, NOL4, NR5A2, NRSN2, NXN, OCA2, OPCML, PALM3, PGS1, PHF12, POC5, PRKCH, QRICH1, RANGAP1, RND1, RYR2, SCAF11, SEC14L1, SEPTIN7, SEPTIN9, SERPINA4, SGIP1, SIPA1L1, SLC41A3, SMYD3, SOHLH1, SPATA2, STC1, STK17A, STMN1, STRN3, SV2C, SYNGAP1, TAOK3, TBR1, TDRD3, TEKT4, TEPSIN, TMX4, TNFSF11, TNS3, TOGARAM2, TPK1, VAC14, VPS35L, WDR7, ZBTB5, ZEB2, ZFHX3, ZNF324, ZNF57, ZNRF3

Column: 11357_2025_2067_MOESM2_ESM.xlsx-Supplementary_Table_16-Unnamed_3
Genes (27): ANP32A, ARHGEF7, ASAP2, BMERB1, CFAP92, DCAF10, EID2B, GAS1, GCNT2, ISOC1, MPZL1, NEUROD6, OR4M1, PGAP2, PLEKHO2, PRDM13, SATB2, SEC61A2, SFXN1, SIDT2, SLC12A7, SLC25A21, TARBP1, TBC1D22A, TCHHL1, TMEM132C, WDR90

Column: 11357_2025_2067_MOESM2_ESM.xlsx-Supplementary_Table_18-Unnamed_3
Genes (36): APBB1IP, APC, ARHGEF7, ASAP2, BABAM2, BACE2, BMERB1, CFAP92, DCAF10, DPP4, EID2B, ETV1, FGF14, GAS1, GCNT2, ISOC1, MAP3K19, MIA2, MPZL1, MTHFD1L, NEUROD6, OR4M1, PGAP2, PLEKHO2, PPP1R1C, SATB2, SFXN1, SHISA9, SLC25A21, SLC9A9, TARBP1, TMEM132C, TSR1, UNC5D, WDR90, ZC3H4
